Paper: PMC10512095
Gene lists read by software from the paper's tables and supplementary files (Rummagene). Names were converted to human gene symbols, whatever the organism studied; row order is not kept.

Column: main.nxml--Endpoint
Genes (5): GATM MID1 PC RGN TFRC
